Gene lists read by software from the paper's tables and supplementary files (Rummagene). Names were converted to human gene symbols, whatever the organism studied; row order is not kept.

Genes (5): CD36 CLDN11 EPYC PANX3 STOM
Column: 12885_2024_Article_13278.nxml-Table_2-gene

Genes (2073): AASS ABCA10 ABCA13 ABCA6 ABCA8 ABCA9 ABCB1 ABCB10 ABCB5 ABCC8 ABCD2 ABCF1 ABCG2 ABCG5 ABHD12 ABHD12B ABHD4 ABLIM1 ABRACL ABTB1 ACACB ACAD11 ACAN ACAP1 ACCS ACHE ACKR5 ACOT13 ACOT4 ACOT7 ACOX2 ACSBG1 ACSL5 ACSL6 ACSM1 ACSS1 ACSS3 ADAM9 ADAMTS12 ADAMTS17 ADAMTS4 ADAMTS9 ADAP2 ADCY4 ADCY5 ADD2 ADGRE1 ADGRE3 ADGRG1 ADGRG3 ADGRG6 ADH1B ADH1C ADHFE1 ADIPOQ ADIRF ADM ADORA2A ADORA3 ADPRS ADRA2B AEBP1 AEN AFAP1L2 AFF3 AGER AGTPBP1 AHCY AHNAK2 AHR AHSP AIF1L AK4 AK9 AKAP12 AKAP19 AKNA AKR1A1 AKR1B1 AKTIP ALAS2 ALCAM ALDH18A1 ALDH1A3 ALDOA ALG3 ALOX12 ALOX15 ALS2CL AMPD1 AMPH AMT AMY2B ANGPT1 ANGPT2 ANGPT4 ANGPTL2 ANK1 ANK2 ANK3 ANKAR ANKEF1 ANKLE1 ANKMY1 ANKRD13D ANKRD18A ANKRD22 ANKRD29 ANKRD33B ANKRD34B ANKRD36B ANKRD44 ANO2 ANO3 ANOS1 ANTXR1 ANXA2 ANXA3 ANXA5 AOC3 AP1B1 AP1G2 AP2M1 AP2S1 APBB1IP APCDD1L APEX2 APOA2 APOB APOBEC2 APOBR APOC2 APOD AQP3 AQP7 AQP9 ARAP2 ARF4 ARFGAP3 ARG1 ARGLU1 ARHGAP11A ARHGAP15 ARHGAP19 ARHGAP22 ARHGAP6 ARHGAP9 ARHGEF15 ARHGEF37 ARL4C ARMCX4 ARMH4 ARRDC2 ARSJ ART4 ASB9 ASPA ASXL3 ATF5 ATG16L2 ATOH8 ATP1A2 ATP1B2 ATP2A3 ATP5MF ATP5PF ATP6V1C2 ATP8A1 ATP8B2 ATP8B4 AURKAIP1 AZGP1 AZU1 B3GALT2 B3GNT7 B3GNT9 B4GALNT1 B4GALT1 B4GALT2 BACH2 BAG2 BAIAP2L1 BANF1 BASP1 BAZ2B BCAM BCAT1 BCL11A BCL2L1 BCL2L15 BCL3 BCO2 BEND4 BEND6 BEST3 BEX1 BGLAP BHLHE40 BIN1 BIN2 BLID BLK BLTP1 BMAL2 BMP5 BMX BNC2 BNIP3 BPI BPNT2 BRD9 BRI3 BRIX1 BTAF1 BTBD6 BTG2 BTLA BTNL3 BTNL8 BTNL9 BZW2 C11orf21 C11orf24 C11orf52 C12orf71 C12orf75 C16orf54 C17orf100 C19orf18 C19orf38 C19orf53 C1QB C1QBP C1QC C1QTNF3 C1QTNF7 C1orf115 C2 C3AR1 C5orf15 C6orf163 C7 CA1 CA12 CA9 CAB39L CACNA1D CACNB2 CALCOCO1 CALR CALU CAMP CAPN14 CAPN3 CAPN6 CAPRIN2 CAPZB CASK CASP10 CASQ2 CAT CATSPER2 CATSPERE CAVIN2 CBFA2T3 CBR1 CBS CBX7 CCDC121 CCDC134 CCDC146 CCDC158 CCDC175 CCDC191 CCDC69 CCDC86 CCDC88C CCL13 CCL14 CCL16 CCL23 CCL26 CCM2L CCNDBP1 CCNL1 CCR2 CCSER1 CCT3 CCT5 CCT7 CD14 CD160 CD163 CD177 CD19 CD200 CD209 CD22 CD226 CD244 CD247 CD248 CD276 CD28 CD300LB CD300LF CD300LG CD36 CD38 CD5L CD79A CD79B CD86 CD96 CDA CDC6 CDCA4 CDCA5 CDCP1 CDH1 CDH19 CDH4 CDK16 CDK2AP1 CDK2AP2 CDK4 CDKN2A CDKN2B CDON CDR2L CEACAM1 CEACAM4 CEACAM6 CEACAM8 CEBPE CELF2 CEP15 CEP55 CEP68 CERCAM CERS2 CFAP206 CFAP20DC CFAP210 CFAP418 CFB CFD CFP CHAC1 CHAD CHAF1B CHCHD3 CHEK1 CHL1 CHMP4C CHPF CHRDL1 CHRM3 CHRNB2 CHST10 CHST2 CHSY1 CHSY3 CIAO2A CIBAR1 CIDEC CILP2 CIMIP6 CISD1 CKAP4 CLC CLDN1 CLDN11 CLEC12A CLEC12B CLEC17A CLEC1A CLEC1B CLEC4D CLEC4E CLEC9A CLIC5 CLK1 CLMN CLPP CLSPN CLTA CMBL CMTM2 CMTM3 CNIH1 CNIH3 CNKSR2 CNN3 CNTNAP2 CNTNAP3 COA4 COA7 COA8 COBL COL10A1 COL11A1 COL12A1 COL17A1 COL18A1 COL26A1 COL27A1 COL28A1 COL3A1 COL4A1 COL4A2 COL5A2 COL6A1 COL6A2 COL6A3 COL8A2 COLGALT1 COMMD1 COMP COPA COPG1 COPS6 COPS9 CORO2A COX6C COX8A COXFA4L2 CP CPEB4 CPSF4L CPT1B CRABP1 CREB3L1 CREG1 CRHBP CRISP2 CRISP3 CRISPLD1 CRTAC1 CRYZ CSAD CSF3R CSRNP3 CST7 CSTB CTC1 CTHRC1 CTNNA3 CTPS1 CTSB CTSC CTSE CTSG CTSL CTSW CUL7 CUTA CXCL10 CXCL12 CXCL14 CXCL16 CXCR1 CXCR2 CXCR5 CYFIP2 CYP1B1 CYP2S1 CYP3A5 CYP4F12 CYP4F3 CYP7B1 CYSLTR2 CYTIP DAB2 DACT1 DAD1 DAP DAP3 DAPK2 DAW1 DBN1 DCAF13 DCPS DCXR DDI1 DDOST DDX39A DEF6 DEFA3 DEFA4 DEFA5 DENND1C DENND3 DEPP1 DGAT2 DGKE DGKG DHRS9 DIABLO DLGAP1 DLGAP2 DMD DMP1 DMTN DNAAF2 DNAH1 DNAJA4 DNAJB11 DNAJB8 DNAJC6 DNASE1L3 DNASE2 DNASE2B DNM3 DNPH1 DNTT DOCK8 DOCK9 DOP1A DPAGT1 DPEP2 DPM3 DPP3 DPPA4 DPY19L2 DPY30 DRC11 DRC2 DROSHA DSE DSEL DTHD1 DUSP14 DYNLL1 DYNLT3 DYNLT5 DYRK1B E2F2 EAF2 EBF1 EBF3 EBLN2 EBNA1BP2 ECHDC2 ECM1 EDIL3 EEF2KMT EFCAB13 EFNA4 EFS EGFL6 EGFL8 EGLN3 EGR3 EHMT2 EIF2B2 EIF4E3 EIF4EBP1 EIF4G1 ELANE ELOC ELOF1 ELOVL3 ELOVL4 ELOVL7 EMC1 EMC10 EMC7 EMCN EME1 EML1 ENGASE ENO1 ENPP6 ENTREP1 ENTREP3 EPAS1 EPB41 EPB41L4A EPB41L4B EPB42 EPHA3 EPHB2 EPHB3 EPX EPYC ERBB3 ERBB4 ERG ERG28 ERGIC3 ERH ERI3 ERMAP ERP27 ERV3-1 ERVFRD-1 ESR1 EVA1C EVI2B EXD3 EXOC6 EYS EZH1 F13A1 F5 FABP4 FADS1 FADS2 FAM107A FAM110B FAM111B FAM114A1 FAM117A FAM162A FAM167A FAM171B FAM174C FAM180A FAM184A FAM184B FAM186A FAM221A FAM47E FAM50A FAR2 FARP1 FAXDC2 FBLN7 FBXO40 FCAR FCGBP FCGR2A FCGR2B FCGR3A FCGR3B FCMR FCN1 FCRL1 FCRL2 FCRL3 FCRL5 FCRL6 FCRLA FDX2 FECH FFAR2 FGD1 FGF23 FGF9 FGFBP2 FGR FHAD1 FHDC1 FHIP1B FHL3 FIBIN FIBP FKBP10 FKBP14 FKBP7 FKBP9 FLACC1 FLOT2 FLT3 FLYWCH2 FMN1 FMO1 FMO2 FMO3 FMOD FN1 FNDC4 FNDC9 FOLH1 FOLR2 FOLR3 FOS FOSB FOSL1 FOXC1 FOXM1 FOXO1 FOXO3 FPR2 FPR3 FRAT1 FRAT2 FREM1 FRK FRMD3 FRMD6 FRY FSCN1 FSD2 FTL FTSJ1 FUCA2 FUT4 FZD1 FZD8 G0S2 GAB1 GABBR1 GABRG3 GABRQ GAL3ST4 GALE GALNT15 GALNT8 GANAB GAPDH GAPT GASK1A GATA1 GBA1 GBP1 GCA GCNT2 GCNT7 GDF15 GDPD3 GDPD5 GEMIN6 GFI1 GFI1B GFOD1 GFPT2 GFRA1 GFRA3 GGH GHRL GINS2 GINS4 GIPC2 GJB2 GJC1 GLDN GLIS1 GLIS3 GLMP GLRX2 GLS2 GLT1D1 GMPR GNA11 GNA14 GNG4 GNG5 GNL2 GNLY GNPDA1 GNPNAT1 GNRH1 GOLGA5 GOLGA7B GOLGA8A GOLGA8B GOLIM4 GOLM1 GOLT1B GON7 GORASP2 GP1BA GP1BB GP6 GPATCH4 GPC1 GPCPD1 GPD1 GPIHBP1 GPLD1 GPM6A GPNMB GPR146 GPR160 GPR18 GPR180 GPR34 GPR52 GPR88 GPRASP1 GPX8 GRAP2 GRAPL GRHL2 GRIA1 GRIN2A GSAP GSC GSDMB GSE1 GSTP1 GYPA GYPB GYPE H2AZ1 H2BC12 HAAO HAL HAPLN1 HAS2 HAVCR2 HBA1 HBA2 HBB HBD HBG1 HBG2 HBM HCFC1R1 HCRTR2 HDGFL3 HECTD4 HECW1 HEMGN HEPACAM2 HERC1 HEXA HHIP HHIPL1 HID1 HIF1A HIGD2A HILPDA HINT1 HINT2 HK3 HLCS HLF HMBOX1 HMBS HMCN1 HMGCLL1 HNRNPAB HOOK1 HOXB7 HOXD11 HOXD13 HP HPR HPSE HRAS HRH1 HSCB HSD17B10 HSF2BP HSP90AA1 HSP90AB1 HSPA13 HSPA5 HSPA8 HSPE1 HTATIP2 HTRA3 HUNK HYOU1 IARS1 ICMT ID4 IFI27L1 IFI6 IFIT1B IFITM3 IGDCC4 IGLL1 IGLL5 IKBIP IKZF1 IKZF2 IKZF3 IL13RA2 IL18R1 IL18RAP IL24 IL2RA IL33 IL40 IL5RA ILF2 IMP4 IMPG1 INA INAFM1 INHBA INHBE INSC INSYN2A INSYN2B IPCEF1 IPO4 IQCN IRAG2 IRAK1 IRAK3 IRF4 IRS2 ISG15 ISG20L2 ITGA11 ITGA2B ITGA7 ITGA8 ITGAL ITGB3 ITGB3BP ITGB7 ITIH4 ITIH5 ITPRIPL2 JAGN1 JAML JCHAIN JTB KALRN KAT2B KBTBD11 KBTBD12 KCNA3 KCNB1 KCNG1 KCNIP2 KCNJ13 KCNJ8 KCNRG KCNV1 KDELR1 KDELR2 KDELR3 KDM4C KEL KERA KIAA0040 KIAA0513 KIAA1549L KIF13B KIF21B KIFAP3 KIR3DL2 KLB KLF1 KLF15 KLF4 KLF8 KLHL14 KLHL29 KLHL3 KLHL35 KLK1 KLK2 KLK3 KLKB1 KLRK1 KPNA2 KRT1 KRT222 KRT23 KRTCAP2 L3MBTL1 L3MBTL4 LACTB2 LAIR2 LAMB1 LAMB3 LAMP1 LAMP3 LAMTOR2 LAPTM4B LAX1 LAYN LBR LCN2 LDB2 LDHA LEAP2 LENG8 LENG9 LEPR LGALS1 LGALS12 LGALS3BP LGI2 LGI4 LGMN LHCGR LHFPL2 LHX2 LILRA1 LILRA2 LILRA5 LILRB4 LIMCH1 LIPG LMAN1 LMNA LMNB2 LMO2 LONP1 LONRF1 LONRF2 LOX LOXHD1 LOXL1 LOXL2 LPAR1 LPAR2 LPAR5 LPCAT1 LPL LPO LRG1 LRIG3 LRP12 LRP8 LRPAP1 LRRC42 LRRC59 LRRC70 LRRK2 LRRTM2 LSM12 LTAP1 LTB4R LTF LUM LVRN LY6E LY75 LY86 LY9 LYPD1 LYPD6 LYPLA1 LYST LYZ MAB21L1 MAB21L2 MACROH2A2 MAGED1 MAGED2 MAGEE2 MAGEF1 MAGEH1 MAGI1 MAN1B1 MANF MANSC1 MAPK10 MAPK12 MAPRE3 MASP2 MB21D2 MBNL3 MBP MCEMP1 MCF2 MCM4 MCTP1 MCUR1 MDM4 MDP1 ME1 MEA1 MED19 MEFV MEGF11 MEIS1 MELK MELTF MEPE METRN METRNL METTL1 METTL2A MEX3B MFAP2 MFAP4 MGAM MGAT3 MICAL2 MIF MIMS1 MINDY3 MKNK2 MLANA MLLT11 MLXIPL MMP11 MMP14 MMP25 MMP8 MMRN1 MNDA MOCOS MORC4 MORF4L2 MORN2 MPL MPO MPV17 MPV17L2 MPZ MPZL1 MPZL3 MRM2 MROH9 MRPL11 MRPL12 MRPL13 MRPL14 MRPL15 MRPL17 MRPL18 MRPL2 MRPL24 MRPL30 MRPL36 MRPL37 MRPL4 MRPL47 MRPL52 MRPL58 MRPS11 MRPS15 MRPS16 MRPS21 MRPS26 MRPS28 MRPS33 MRPS35 MRPS6 MRPS7 MS4A1 MS4A3 MS4A4A MS4A7 MSANTD3 MSANTD3-TMEFF1 MSC MSL3B MSMO1 MSR1 MSS51 MT2A MTARC1 MTFR1 MTHFD1L MTHFD2 MTHFS MTURN MTX2 MUL1 MXD1 MXI1 MYB MYCT1 MYDGF MYEF2 MYH11 MYH3 MYL4 MYLK4 MYO15B MYO1F MYO1G MYO5C MYO6 MYOM1 MYOT MYRIP MZB1 N4BP2L1 NAALAD2 NABP2 NACC1 NANS NATD1 NAXE NBEA NBEAL2 NCF1 NDRG2 NDUFA11 NDUFA12 NDUFA7 NDUFA8 NDUFAB1 NDUFB11 NDUFB2 NDUFB5 NDUFB9 NDUFS6 NEDD8 NEIL1 NELL1 NET1 NETO2 NEU1 NEURL3 NFASC NFE2 NFE2L3 NFIA NFIB NFKBID NGFR NHLRC4 NHP2 NHSL2 NIBAN3 NICN1 NID2 NIFK NIPSNAP3B NKG7 NKTR NKX3-2 NLRC3 NLRC4 NLRC5 NLRP1 NLRP12 NME1 NME1-NME2 NME2 NME9 NODAL NOMO2 NOS1 NOS1AP NOSTRIN NOX5 NPAS2 NPFF NPM2 NPM3 NPY1R NPY5R NR3C2 NRGN NRIP2 NRK NRM NRXN3 NSDHL NSUN6 NT5DC2 NTAQ1 NTMT1 NUDC NUDT10 NUDT2 NUDT4 NUPR1 NUTF2 NXN OAF OBSCN ODAD4 OGA OGT OLFM4 OMG OR13G1 OR2J2 OR2W3 OR51E1 OR52B6 OR52H1 OR6N2 ORMDL2 OSBP2 OSBPL6 OSMR OSR2 OST4 OSTC OXER1 P2RX1 P2RX5 P2RY10 P2RY13 P2RY2 P3H1 P3H4 P4HA1 P4HA2 P4HA3 P4HB PABPC5 PADI2 PADI4 PAICS PAIP1 PAN3 PANX1 PANX3 PAPPA PAQR6 PARD6B PARK7 PARP15 PARP8 PARS2 PAX5 PCDH9 PCDHB2 PCK1 PDCD1LG2 PDCD5 PDE1C PDE2A PDE3B PDE6H PDE8B PDGFA PDGFC PDIA3 PDIA4 PDIA5 PDIA6 PDK4 PDLIM4 PDPN PDZD11 PDZK1IP1 PDZRN4 PEAR1 PEDS1 PEMT PEPD PEX10 PEX12 PF4 PFDN2 PFDN6 PFKP PFN2 PGAM1 PGCKA1 PGGHG PGK1 PGLYRP1 PGM5 PGRMC1 PHB1 PHGDH PHLDA1 PHLPP2 PHOSPHO2 PHPT1 PIGP PIGQ PIGW PILRB PIMREG PIP4K2A PIP5K1B PIR PITX2 PIWIL4 PJVK PKD1L1 PKD1L3 PKHD1L1 PKIB PKM PKP2 PLAAT5 PLAC8 PLAT PLAU PLAUR PLBD2 PLCB2 PLCG2 PLCH1 PLCL1 PLCXD3 PLD3 PLEKHG7 PLET1 PLGRKT PLIN1 PLIN3 PLIN4 PLLP PLOD1 PLOD2 PLOD3 PLP1 PLPPR4 PLTP PLXDC1 PLXNA1 PLXNA4 PMEPA1 PMP2 PMP22 PMVK PNISR PNO1 PNPLA1 PNPLA2 POFUT2 POGLUT2 POLD2 POLR1E POLR2L POMK PON3 POPDC1 POPDC3 PORCN POSTN POU2AF1 PPARG PPBP PPEF1 PPFIA2 PPFIBP1 PPIB PPIC PPIF PPIL1 PPOX PPP1R12B PPP1R14A PPP1R16B PPP1R1A PPT1 PRADC1 PRAF2 PRAM1 PRDX1 PRDX4 PRELID1 PRELP PREX2 PRF1 PRG2 PRG3 PRICKLE3 PRIMA1 PRKAR2B PRKCB PRKCH PRKCQ PRKCSH PRMT2 PRMT5 PROK2 PROSER2 PRR11 PRR15 PRR16 PRR22 PRRG4 PRRT4 PRSS23 PRTN3 PRUNE2 PSAT1 PSD3 PSD4 PSMA6 PSMA7 PSMB2 PSMB3 PSMB4 PSMB5 PSMD14 PSMD8 PSME2 PSMG1 PSPH PSTPIP1 PSTPIP2 PTGES PTGFR PTGFRN PTGIR PTK2B PTK7 PTN PTP4A1 PTPN22 PTPRB PTPRO PTRHD1 PTTG1IP PTTG2 PTX3 PYCR1 PYHIN1 QRFPR RAB13 RAB15 RAB23 RAB2A RAB37 RAB3C RAB3D RAB3IP RAC2 RAD51AP1 RAG1 RAG2 RALGAPA2 RAN RANBP10 RAP1GAP2 RAPGEF4 RARRES1 RASAL3 RASGRF2 RASGRP1 RASGRP2 RASIP1 RBBP8 RBIS RBM38 RBM6 RBP7 RCN1 RCN2 RCN3 RDH5 RELN RERGL RETN RFESD RFX3 RGL3 RGL4 RGS4 RGS6 RHAG RHD RHOD RHOH RIDA RIMKLB RIMS3 RIN2 RINT1 RIPOR2 RIPOR3 RNASE2 RNASE3 RNASEH1 RNASEH2A RND3 RNF180 RNF181 RNF182 RNPC3 ROMO1 ROR1 ROR2 RORB RPF1 RPH3A RPH3AL RPL26L1 RPL36 RPL37 RPL39 RPN2 RPS18 RRBP1 RRP36 RSKR RSPH4A RSPO1 RTCB RTL8A RTL8C RTN1 RUNDC3B RUVBL1 RXRG RXYLT1 RYR3 S100A10 S100A11 S100A12 S100A3 S100A8 S100A9 S100P S1PR2 SAMD12 SAMD5 SAPCD1 SAXO4 SAXO6 SCAMP3 SCARB1 SCG2 SCML4 SCN11A SCN4A SCN7A SCNM1 SCOC SCPEP1 SCUBE1 SCUBE3 SCYL1 SDC2 SDF2L1 SDF4 SEC13 SEC14L4 SEC23A SEC24A SEC24D SEC31A SEC31B SEC61A1 SEC61B SEC61G SECTM1 SELENBP1 SELENOM SELENOS SELL SELP SEMA3A SEMA3D SEMA3G SEMA4D SEMA6D SEMA7A SENP3 SEPTIN4 SERINC2 SERPINB1 SERPINB10 SERPINE2 SERPINE3 SERPINH1 SERPINI1 SEZ6L2 SF3B4 SFRP1 SGPL1 SH2D1B SH3BGRL2 SH3GL1 SHANK3 SHC1 SHE SHISA2 SHISA5 SHISA6 SHMT2 SHOC1 SIDT1 SIGLEC1 SIGLEC16 SIGMAR1 SIL1 SIRAL2 SIRPB1 SIRPD SIX2 SIX4 SKA3 SLAIN1 SLAMF7 SLAMF8 SLC10A1 SLC15A2 SLC16A1 SLC16A10 SLC16A14 SLC19A3 SLC1A2 SLC22A16 SLC22A3 SLC22A4 SLC24A4 SLC24A5 SLC25A18 SLC25A21 SLC25A27 SLC25A32 SLC25A33 SLC25A37 SLC25A43 SLC25A45 SLC26A8 SLC28A3 SLC2A10 SLC2A4 SLC30A2 SLC35B2 SLC36A2 SLC38A3 SLC39A1 SLC39A6 SLC39A7 SLC3A2 SLC4A1 SLC4A10 SLC50A1 SLC52A2 SLC5A4 SLC5A6 SLC60A1 SLC6A1 SLC6A16 SLC6A4 SLC7A8 SLC9A2 SLC9C1 SLC9D1 SLCO1C1 SLCO2B1 SLCO4C1 SLFN12L SLFN13 SLFN14 SLIRP SMIM24 SMTNL1 SNAI2 SNAP25 SNCA SNED1 SNRPC SNRPG SNX12 SNX20 SNX22 SNX6 SNX7 SOAT1 SOCS2 SOFU1 SORBS1 SORBS2 SORCS1 SORL1 SOX10 SOX11 SPATA17 SPATA9 SPATC1 SPATS2L SPEF2 SPHK1 SPN SPON2 SPSB1 SPTA1 SPTB SPTSSA SQLE SRD5A3 SRGAP3 SRM SRP19 SRPRB SRSF5 SSNA1 SSR2 SSR3 ST3GAL4 ST6GALNAC3 ST8SIA6 STAB2 STAP1 STAT4 STBD1 STC2 STEAP1 STIP1 STOM STOML2 STON2 STRADB STT3A STX11 STXBP6 SUCNR1 SULT1B1 SULT1C4 SUMO3 SUSD4 SV2B SVIP SWI5 SYNE1 SYNE2 SYNE3 SYNGR1 SYNPO2 SYT11 SYT15 SYT2 SZRD1 TACO1 TACR1 TAF12 TAF13 TAGAP TAGLN2 TAL1 TARM1 TARP TARS1 TAS2R10 TAS2R14 TAS2R19 TAS2R30 TAS2R50 TAX1BP3 TBC1D10C TBC1D8B TBL2 TBX21 TCEAL9 TCL1A TCN1 TCP11L2 TECR TEK TENM2 TENT5C TESC TESMIN TEX29 TF TFDP2 TFF3 TFG TFPT TFRC TGFB3 TGFBI TGFBR3 THBS1 THBS2 THBS3 THBS4 THEM4 THOP1 THRSP THSD7B THY1 TIGIT TIMM17A TIMM8B TIMM9 TIMP1 TIMP4 TINAGL1 TIPE3 TLCD3A TLCD4 TLR7 TM9SF1 TMC6 TMC8 TMCC2 TMED10 TMED2 TMED3 TMED6 TMED7 TMED9 TMEM101 TMEM107 TMEM108 TMEM131L TMEM132C TMEM135 TMEM147 TMEM14A TMEM150C TMEM154 TMEM158 TMEM170B TMEM171 TMEM177 TMEM184B TMEM185B TMEM38B TMEM40 TMEM45A TMEM45B TMEM54 TMEM64 TMEM65 TMEM71 TMEM82 TMEM86B TMEM88 TMEM97 TMOD1 TMSB10 TMSB15B TMT1A TNFRSF10C TNFRSF12A TNFRSF13B TNFRSF17 TNFRSF21 TNFRSF25 TNFSF14 TNS1 TOMM34 TOMM5 TPD52L2 TPI1 TPM2 TPM4 TPMT TPST1 TRAF3IP3 TRAM2 TREM2 TREML1 TREML2 TRHDE TRIB3 TRIM10 TRIM58 TRIP10 TRIP13 TRMT112 TRMT9B TRPA1 TRPC5 TRPM6 TRPS1 TRPV4 TSBP1 TSLIG3A TSPAN12 TSPAN2 TSPAN32 TSPAN33 TSPAN8 TSPO2 TSPOAP1 TTC3 TTC32 TTC9 TTLL3 TTYH3 TUBA1C TUBA4A TUBA8 TUBB1 TUBB3 TUBB6 TULP3 TVP23B TWSG1 TXK TXN TXNDC17 TXNDC9 TXNIP TYMS TYRO3 UAP1 UBA7 UBAP2L UBE2C UBE2V2 UBIAD1 UBL5 UBQLN2 UCHL1 UCK2 UFC1 UFD1 UGDH ULBP1 ULBP2 UNC13C UNC13D UNC5D UQCC2 UQCR10 UQCRHL UQCRQ USB1 USP49 VAMP1 VARS1 VAT1L VCAM1 VCF2 VDAC1 VEGFA VILL VIP VIPR1 VIT VKORC1 VNN2 VPREB1 VPREB3 VSIG2 VSIG4 VSIR VSNL1 VSTM1 WASF3 WDR49 WDR54 WDR83OS WIF1 WLS WNK3 WNT4 WNT5A WSB2 XK XKR4 XPO5 XPO7 XYLB YARS1 YBX1 YIF1A YIPF2 YIPF3 YIPF5 YOD1 YPEL1 YPEL3 YPEL4 YRDC ZAP70 ZBED2 ZBTB16 ZBTB18 ZC3H12B ZCRB1 ZDHHC15 ZDHHC4 ZDHHC9 ZFP2 ZFP3 ZFPL1 ZMAT1 ZMPSTE24 ZNF117 ZNF154 ZNF273 ZNF365 ZNF423 ZNF471 ZNF474 ZNF493 ZNF540 ZNF552 ZNF639 ZNF662 ZNF711 ZNF784 ZNF789 ZNF821 ZNF83 ZPR1 ZXDC
Column: 12885_2024_13278_MOESM1_ESM.xlsx-Supplementary_Table_1_GSE99671-Supplementary_Table_1_Differentially_expressed_genes_between_tumour_and_normal_groups_in_GSE99671

Genes (1142): A1BG A4GALT AADACL3 ABCA1 ABCA6 ABHD16B ABHD17A ABHD4 ABHD5 ABHD8 ABI3BP ABLIM1 ACAT2 ACBD5 ACIN1 ACOXL ACSM5 ACSS1 ACTN3 ACTN4 ACVR1B ACY3 ADAM15 ADAP1 ADGRF5 ADGRG1 ADGRG5 ADGRL2 ADH1B ADIPOQ ADIPOR2 ADO ADORA2A ADRB2 AGAP5 AGRP AHSG AKAP12 AKR1B10 AKR1C1 AKR1C2 AKR1C3 ALDH16A1 ALDH1A3 ALDH2 ALDH3A1 ALDH3A2 ALDH9A1 ALG6 ALG8 ALKAL1 ALKAL2 ALKBH4 ALPP AMZ1 ANKMY1 ANKRD36 ANKRD40 ANKZF1 ANO6 ANO7 ANO8 ANXA1 APBA2 APC2 APOBEC3F APOBEC4 APRT AQP1 ARFGAP1 ARHGAP21 ARHGAP45 ARHGEF18 ARL6 ARMC9 ARX ASIC5 ATMIN ATP2B4 ATP6V1B1 ATP9A ATXN7L2 AXDND1 B3GALT5 B4GALT5 B4GALT6 BACH2 BAG3 BAIAP2 BAIAP2L2 BARX1 BCL6 BEAN1 BEGAIN BHLHA9 BHLHE23 BMPER BNIP1 BNIPL BOD1L2 BOP1 BPIFB3 BRD9 BRS3 BTBD1 BTBD19 BTG1 C16orf46 C17orf67 C18orf63 C19orf25 C1QL4 C1QTNF4 C1QTNF8 C1R C1S C1orf159 C1orf226 C22orf15 C2CD2 C2CD4A C2orf72 C4orf51 CA2 CACHD1 CACNB4 CACNG8 CALCRL CALHM1 CAMKV CAP1 CAP2 CAPN13 CAPN2 CAPN6 CAPNS1 CARD6 CARD9 CARMIL2 CAT CAV1 CAV2 CBARP CCDC120 CCDC138 CCDC144A CCDC175 CCDC197 CCDC47 CCDC63 CCDC8 CCL2 CCL4 CCM2 CCNDBP1 CCT4 CD226 CD36 CD44 CD46 CD47 CD7 CDC37 CDH9 CDHR2 CDHR5 CDK17 CDK3 CDKL4 CEACAM6 CEBPG CEMP1 CENPT CEP128 CEP164 CEP68 CES1 CFAP100 CFAP410 CFAP46 CFAP47 CFH CFHR3 CHDH CHRDL1 CHRM1 CHRM5 CHRNB4 CHST5 CHST7 CIART CIDEC CILP2 CLC CLCA2 CLDN10 CLDN11 CLDN23 CLDND1 CLEC2L CLPTM1 CLSTN1 CLUL1 CMTM8 CNGA4 CNGB3 CNIH2 CNTN3 CNTN5 COL18A1 COL9A1 COL9A3 COPS7B CP CPA1 CPA3 CPA5 CPD CPNE8 CPT1A CPT1C CPXCR1 CREG1 CREG2 CRISP1 CRMP1 CRNN CRPPA CRTC1 CS CSTA CTBS CTHRC1 CTSG CTSV CUL7 CUTC CYB561D1 CYB5R1 CYBA CYP1A2 CYP26B1 CYP4F11 CYS1 DAZAP2 DBN1 DBNDD1 DBP DBX1 DCBLD2 DCST1 DCST2 DDX31 DEFA3 DEPDC4 DGCR8 DHRS3 DIPK1A DISP3 DKK4 DLG4 DMBX1 DMC1 DNAH11 DNAJB4 DNAJC22 DNASE1 DNASE1L2 DNM2 DNTTIP2 DOCK9 DOT1L DPY19L2 DPYD DRAM2 DRC4 DRP2 DSCAM DUOX2 DUSP9 DYNC1LI1 DYNC2I1 DZIP1 EBF4 ECE1 ECH1 EDA EEF1D EGR2 EIF1B ELANE ELAVL2 ELK3 ELOA2 ELOVL1 ELP6 EMC3 EMILIN1 EMILIN3 EML5 EMP2 ENDOD1 ENOX1 EPAS1 EPHX1 EPS8 EPS8L1 EPX EPYC ERAP1 ERBB2 ERLIN1 ERLIN2 ERN2 ESYT1 ETFBKMT ETS2 ETV3L ETV6 EVA1A EVA1B F2RL2 F5 FAAH FABP4 FAM131C FAM133A FAM133B FAM151B FAM170A FAM181A FAM186B FAM47B FARP1 FARP2 FBN1 FBXL2 FBXO24 FBXO30 FBXO41 FBXO46 FBXO47 FCER1A FDFT1 FERRY3 FETUB FGB FGF10 FGF3 FGFR4 FHL1 FHL2 FIMP1 FLOT1 FLRT2 FLT1 FNDC7 FNDC8 FOLR3 FOXD1 FOXH1 FOXJ2 FOXL2 FRAT1 FRS3 FSD2 FYCO1 FZD9 G0S2 GABARAPL1 GABRA5 GABRA6 GAL3ST3 GALNTL5 GALNTL6 GALR3 GAS2L2 GATA2 GBX1 GBX2 GCLM GCNT4 GDF11 GEMIN7 GFRA1 GGA1 GGN GIGYF2 GIPR GLB1 GLI1 GLIPR1 GLP1R GLRA3 GLUD1 GLUL GNA13 GNG12 GNG7 GOLGA6C GOLGA6L1 GP2 GPAM GPC2 GPC5 GPD1L GPR12 GPR132 GPR82 GPRIN2 GPX2 GPX3 GPX6 GRB10 GRID2IP GRIN2D GRK4 GRM2 GRM6 GSC2 GSK3A GTF2IRD2B GUCA1C GYG1 H1-4 H1-7 H2AJ H3C8 H4C4 H4C9 HAGHL HAND2 HAO2 HAPLN1 HAS3 HAUS7 HCN1 HDGFL3 HEBP1 HEG1 HEPHL1 HERC3 HES2 HEXB HGSNAT HHIP HIC2 HIF1A HMX1 HMX3 HOMER3 HOMEZ HOXB13 HOXC6 HOXC9 HOXD9 HPS3 HPSE2 HRH3 HSD11B1 HSD17B12 HSPB1 HTR2A HUS1B IAPP ICMT IDS IFI16 IFNGR1 IFT54 IFT57 IGDCC3 IGDCC4 IGFBP3 IGFBP7 IL13RA1 IL33R IL36B IL6 IL6ST ILDR1 ILKAP INPP5J IQCJ IQSEC3 IRAK1BP1 IRS1 IRX2 ISL1 ITFG1 ITGA3 ITGA6 ITGA7 ITGA8 ITGB1BP2 ITPKA ITPR1 JAK1 JMJD4 KCNB1 KCNIP3 KCNIP4 KCNJ10 KCNK16 KCNK3 KCNK5 KCNK9 KCNMB1 KCNQ3 KCNS1 KCTD19 KCTD8 KHDRBS2 KIAA1210 KIF1A KIF26A KIF7 KIT KITLG KLF7 KLF8 KLHL1 KLHL34 KLHL42 KLK3 KLK7 KRR1 KRT18 KRT26 KRT28 KRT4 KTI12 LAMC1 LAMC3 LCA5L LCE1F LCN2 LDAF1 LDHAL6B LEP LEPR LEPROT LGSN LILRA1 LILRA2 LIMA1 LIME1 LIX1 LKAAEAR1 LPCAT2 LPCAT3 LPP LRAT LRFN1 LRP10 LRRC1 LRRC14 LRRC4B LRRC8C LTBP1 LTBR LTK LUC7L2 LURAP1 LUZP4 LYG1 MAD1L1 MADCAM1 MAFA MAGIX MAMSTR MAN2B2 MAOA MAP2K4 MAP3K2 MAP3K20 MAP3K5 MAP3K8 MAPK10 MAPK15 MAPK3 MAPK8IP3 MARK1 MATN3 MBOAT4 MBP MC1R MCL1 MECOM MED23 MEIOB MET MFAP3L MFSD6 MIA2 MIB2 MISO1 MISP MKS1 MLH1 MMP21 MMP23B MMUT MOGAT3 MPPED2 MPV17L MSL3B MTARC1 MTG2 MTNR1B MUCL3 MVB12A MXRA7 MYH13 MYL12B MYLK2 MYO15A MYRF NAA40 NAMPT NBPF10 NBPF14 NCEH1 NCF1 NCKAP1 NCSTN NDST1 NECTIN2 NECTIN3 NEURL2 NEUROD2 NFE2L2 NFIA NFKB1 NGEF NHERF2 NKPD1 NKX2-1 NKX2-3 NKX6-2 NLK NLRP10 NMB NMUR1 NOM1 NOMO2 NOS1 NOS1AP NOTCH3 NOX1 NOXA1 NPTX1 NQO1 NR1D2 NR1H4 NR2F2 NRDE2 NRGN NRP1 NSUN7 NTN4 NUDT1 NUDT18 NUDT2 NUDT9 NXPH4 OCA2 ODF1 OLFM4 OMA1 OPN5 OR10K1 OR10P1 OR1N2 OR2AE1 OR2AG1 OR2D3 OR2K2 OR5V1 OR8U1 OR8U8 OR9Q1 OSBPL9 OSMR OTC OTOF OTOL1 OTOP3 OTP OTUD1 PAFAH1B1 PAGE3 PAGR1 PAK2 PALM3 PALMD PALS1 PANX3 PAPOLG PARP10 PATE3 PATL1 PCDHB8 PCK1 PCSK1N PCSK6 PDE3A PDE6C PDLIM1 PDX1 PDZRN3 PEDS1 PENK PEX6 PFKFB1 PGD PGLYRP2 PGM2L1 PHETA1 PHOX2A PHYHIPL PIGL PIGQ PIK3CA PIM1 PIR PLA2G4B PLAAT5 PLAT PLBD1 PLEKHA4 PLIN1 PLLP PLPP1 PLPP3 PLPPR1 PLXNA3 PMF1 PMM2 PMP22 PMS2 PNMA3 PODNL1 POM121 PON2 POP4 POPDC1 POPDC3 POU5F1B PPFIA4 PPP1R11 PPP1R2B PPP2CA PPP2CB PPTC7 PRAME PRB3 PRCD PRG2 PRG3 PRKCG PRKG2 PRM2 PRNP PROCR PROKR2 PRR18 PRR23A PRR3 PRRT1 PRSS16 PRSS27 PRTN3 PRX PRXL2A PSMB11 PSORS1C2 PTDSS2 PTF1A PTGER3 PTGER4 PTH1R PTHLH PTPN11 PTPRD PTPRK PTPRN PVR PWP1 QPRT QRICH2 RAB11FIP3 RAB17 RAB27A RAB39B RAB5C RAD51AP2 RANBP17 RASGEF1A RASL10B RASSF9 RBBP9 RBM25 RCC1L RCOR2 REEP5 REM2 RERGL RETSAT RFFL RFLNA RGMB RIBC1 RIMBP2 RINL RIPPLY1 RIPPLY3 RIT1 RLBP1 RMDN3 RNASE3 RNF113B RNF121 RNF13 RNF168 ROBO1 ROGDI ROPN1 RPP25 RPS7 RPUSD1 RRAGA RRAGB RTEL1 RTL5 RTN1 RTN3 RTP5 RUMY2 RWDD4 RXFP3 RXFP4 S100A10 S100A2 S1PR3 SAC3D1 SACK1G SAP30 SARDH SASH1 SBK1 SCAND3 SCARA5 SCD SCLY SCN1A SCN2B SCPEP1 SDF2L1 SDHAF1 SDHAF4 SDR16C5 SEC16B SEC22C SEL1L3 SELENON SEMA3B SEMA4B SERINC3 SERP2 SERPINA12 SERPINB10 SERPINI2 SFMBT1 SGCB SH2B1 SH2B2 SH2D5 SH3BGRL2 SH3BP5 SH3RF1 SHF SHISAL1 SIN3B SIRPA SIRT6 SLC15A4 SLC16A12 SLC16A7 SLC17A4 SLC18A2 SLC1A6 SLC22A13 SLC22A4 SLC23A1 SLC24A2 SLC25A28 SLC25A31 SLC27A2 SLC28A1 SLC29A4 SLC30A1 SLC33A2 SLC35D3 SLC35D4 SLC35G2 SLC38A11 SLC38A2 SLC38A3 SLC49A4 SLC6A20 SLC6A3 SLC71A1 SLC71A2 SLC9A3 SLCO3A1 SLFN5 SLITRK2 SMAD1 SNAI3 SNN SNRPA SNTN SNX29 SORBS1 SOWAHB SOX11 SOX7 SOX8 SP8 SPACA6 SPAG4 SPARCL1 SPATA1 SPDYE3 SPHK2 SPI1 SPMIP7 SPPL2A SPPL2C SPTBN1 SRCIN1 SREK1 SRGN SRRM5 SSBP2 SSMEM1 STAC2 STAM STN1 STOM STPG2 STPG4 STRBP STS STT3B STX10 STX12 SUMF1 SYCE1 SYCE2 SYCP2 SYNJ2 SYNPR TACC1 TACC2 TACR3 TACSTD2 TAF1D TAF7L TAGLN2 TAP2 TAS2R38 TBC1D5 TBX22 TCF21 TCF24 TCF25 TCTN2 TDP2 TERB2 TEX101 TFAP2B TFAP2C TFPI TGFBR2 TGFBR3 TGOLN2 TH THAP4 THBD THOC6 THSD4 TIMM13 TIMM44 TM2D1 TM4SF1 TM7SF3 TMA16 TMBIM6 TMC7 TMEM107 TMEM109 TMEM154 TMEM177 TMEM179 TMEM187 TMEM215 TMEM229A TMEM245 TMEM272 TMEM43 TMEM63C TMEM87A TMEM88 TMOD1 TMPRSS3 TMTC1 TMX4 TNF TNFRSF1A TNFSF10 TOP2B TP53I13 TP63 TPRG1L TPSB2 TRAF4 TRIB1 TRIM17 TRIM71 TRMU TRPM1 TSEN34 TSHZ1 TSNAXIP1 TSPAN19 TSPAN7 TSSC4 TSTD1 TTC4 TUBA4A TUSC3 TVP23A TWIST2 TXNDC12 UBALD1 UBOX5 UBTFL1 UGT1A1 UGT1A10 UGT1A3 UGT1A4 UGT1A5 UGT1A6 UGT1A7 UGT1A8 UGT1A9 UNC13A USP13 USP24 USP29 USP43 USP50 UTF1 UTRN UTS2R VAMP3 VANGL2 VASH2 VAV3 VCL VEZF1 VGF VHLL VIPR2 VMAC VPS35 VSIG10 VSIG10L VWA2 WASF2 WDR86 WHRN WIF1 WNK1 WNK2 WNK4 WNT9B WRNIP1 WWTR1 XRRA1 XXYLT1 YBX3 ZAN ZBTB20 ZBTB46 ZC3HAV1L ZFHX3 ZFPM2 ZFYVE28 ZIC4 ZMIZ1 ZNF138 ZNF141 ZNF215 ZNF232 ZNF233 ZNF280A ZNF319 ZNF346 ZNF408 ZNF436 ZNF454 ZNF485 ZNF491 ZNF500 ZNF563 ZNF574 ZNF577 ZNF592 ZNF628 ZNF648 ZNF674 ZNF678 ZNF680 ZNF714 ZNF736 ZNF738 ZNF749 ZNF765 ZNF783 ZNF814 ZNF821 ZNF841 ZNF99 ZP3 ZSCAN23 ZSWIM2 ZXDA ZXDB ZYX
Column: 12885_2024_13278_MOESM2_ESM.xlsx-Supplementary_Table_2_GSE99671-Supplementary_Table_2_The_1_321_DE-AAMRGs_between_the_differential_risk_subgroups

Paper: PMC11905593 (part 1 of 3)
